Paper: PMC8716787
Gene lists read by software from the paper's tables and supplementary files (Rummagene). Names were converted to human gene symbols, whatever the organism studied; row order is not kept.

Column: DataSheet1.docx-7-Gene_Name
Caption: Click here for additional data file
Genes (18): CD86, HLA-DQA1, CXCL6, FOS, ANGPT1, CTSL, IL1B, IL6, CCL3, CTLA4, MMP3, JUN, TEK, CD80, FLT1, TRAP, CTSK, IL18

Column: fcell-09-801113.nxml--Gene1
Caption: the 10 most significant gene pairs detected by AGGrEGATOr and, by our method, GGInt-XGBoost (**Table 2**)  Calculated p-value for the 20 gene pairs using all four different methods. p-values in bold font indicate that they are significant. The ``Ref'' column indicates that the pair can be found as direct interaction in our literature searchGGInt-XGBoostHLA class IIIL-8MMP-3HLA-DQA1CTLA4JUNGM-CSFCD80CTSKAP-1CD86CXCL6FLT-1CCL3IL-18IL-1
Genes (12): CTSK, IL18, HLA-DQA1, FLT1, CD80, CTLA4, IL1B, JUN, CCL3, MMP3, CD86, CXCL6
